Paper: PMC11170125
Gene lists read by software from the paper's tables and supplementary files (Rummagene). Names were converted to human gene symbols, whatever the organism studied; row order is not kept.

Column: jgv-105-01987.nxml-Table_3-Gene
Genes (13): IL6 CCL3 B2M IL2 IRF7 IL10 YWHAZ IRF9 CXCL10 MMP9 CCL5 TBX21 GUSB
